Paper: PMC11961651
Gene lists read by software from the paper's tables and supplementary files (Rummagene). Names were converted to human gene symbols, whatever the organism studied; row order is not kept.

Column: fvets-12-1548681.nxml-Table_1-Gene_name
Genes (9): BMP2, SOD1, FGF5, YWHAZ, SOD2, PDGFA, CAT, B2M, BMP4
